Gene lists read by software from the paper's tables and supplementary files (Rummagene). Names were converted to human gene symbols, whatever the organism studied; row order is not kept.

Genes (478): MGAT5, SMAD3, TYMS, DOP1B, POGK, ZC3H11A, TMEM164, HNRNPM, FER, TAFA5, FKBP4, PPP2R5B, EML1, CABLES1, PLCG1, TARDBP, PDGFRA, ABRAXAS2, DHX38, PKN2, PAGE4, IL18R1, GPN1, ANKS4B, LAMTOR2, CDC6, CHMP7, DSG2, TPM1, BMPR1B, MAGEB10, BSN, GPNMB, SRD5A3, MAPK7, DDR1, QPCT, SYCP2L, EDN1, TMEM182, MIXL1, BCAS4, TEX9, RABEP1, NCF4, SCAF1, MAPK8IP3, MIA3, TMEM252, PCSK9, BUB1B, BLOC1S6, LPL, IGF2R, TNFRSF6B, SYNE2, RPS7, SEMA3F, SETD5, LAMA2, LMX1B, GFM1, RBM20, ZBED6, RPL5, CEPT1, TCEANC2, BCAP29, DNAH11, RAB25, BTD, MTRR, TUBA1C, SLC12A2, PEX3, ARHGAP10, GID4, MIB1, ATP1A2, RBM7, PFKL, ZNF544, ITPR3, PPP1R15A, CRX, LARP1B, MTTP, ANXA9, LIMCH1, GRHL2, UST, F10, ATG16L1, SOD1, MARVELD3, LIMK1, PALLD, LAMTOR5, RUNDC3B, DLGAP2, LSP1, MAPKAPK2, SH3GL2, TG, BBS4, PPP2R1A, ITGAM, MOCOS, EMX1, SEC23B, STAP1, RAB3GAP1, COL1A2, GSN, PIM3, RIPPLY2, BCL2L12, NEXN, RBM10, PANX3, COG1, ACSS2, PET117, PNMT, FAM167B, TIMM21, SF3B3, VEZT, COG2, RBBP8, ERCC5, CCDC117, LAP3, CATSPER3, CNTNAP1, ZCCHC7, SLC2A4RG, GNAS, STK11, LONP2, DNM1, JPT2, GINS3, CAV3, ETV6, H2BC14, CCNG1, NEURL1, SMG7, PLCE1, BCKDHB, PMS2, RGS1, AFF1, KIF1B, UTP14C, SSTR4, TSPAN14, PSMF1, IL18RAP, ADK, TENT4A, MAGEB2, ZKSCAN1, LDLR, GPC6, STARD9, PTPN11, TEF, NSUN3, SDHD, PIK3CA, OCRL, GALT, PRKCSH, USP10, RUFY4, TPO, QSOX1, UNC5B, ABCG1, ZBTB42, EPN1, NDUFS8, CBR3, DLL3, NF2, ILF3, GNAI3, CACNB2, HSD17B12, NFKB1, EPC2, XRN2, KLF11, MTRFR, NSD1, RSPH4A, MSH6, CYLD, TCTN2, PDHX, TP53, LLGL2, PBX1, TGM6, ACTN2, SLITRK2, BCKDHA, EFHD1, C2, SMAD4, APOM, CCL2, GRN, GAB1, MED12, FGFR3, TMSB4X, CLSTN3, CPNE9, MAN1A2, DAGLA, RANBP1, CA2, KBTBD11, EVC, CAND2, CIITA, CFH, SCEL, DNAAF5, CCM2, IKBKG, KMT5C, CTNS, SDF2L1, AGTRAP, TCEAL7, CALM3, YPEL2, NOD2, NPR2, DEPTOR, FNDC3B, MRPL48, PTEN, LPIN3, NEK6, C14orf132, PKD2, CACFD1, UBE4B, PEX14, PASD1, GRIN2D, TAOK2, DNAI2, CLCN1, B3GLCT, SDCCAG8, PPP1R9A, NXPE3, ZIC2, ORC6, NIPAL3, COL4A2, CNIH2, MPI, NAA60, OSTC, CDK1, EPHA3, CASP7, ALOX12B, HASPIN, ADM, PLEKHO2, FOXRED1, DGKH, CNIH4, GPSM1, NAALAD2, IYD, BMPR2, BRD2, BLTP1, LMNA, DNAAF1, KLHL29, MLH1, DNAH9, MTAP, MAP4K4, DSP, UBAC2, PIEZO1, CHMP4C, NAA30, PIK3CD, ANO1, ATXN10, DES, HAX1, FBRSL1, BTF3L4, GABRB1, CUL1, SENP2, MAPDA, TNF, SFT2D2, BBS9, IL23R, GCNT2, TSC2, CCNB3, ADRB2, ABCD1, PMPCB, RPS28, NKD1, BRCC3, TCAP, KIF11, MTCL1, PGPEP1, SLC3A1, PCGF3, DISC1, PDE9A, RNF187, BLTP3A, PHACTR2, EFR3B, TPI1, ATP2C2, FBXL8, DNAJC5, ANK2, SMARCA4, KIT, TNFRSF1B, PDE8B, PSTK, HCCS, DKC1, KCTD2, TUFT1, DNAJB11, WRNIP1, L3MBTL2, CHMP2B, TTC8, SPATS2L, CLCN5, EIF3I, PLCG2, CLIP4, ABCC2, PEX26, PADI4, KRTAP4-7, SLCO2B1, MSH2, ERBB2, DOP1A, NOAZFP, ABCC10, RB1, CRTC3, SLC6A18, ARHGAP31, TNFAIP3, GTF2IRD1, COL19A1, ABCF1, KIAA1958, WDR36, NDUFAF2, DRC1, ADD1, KIF4B, TNFRSF11A, ANKRD13B, NAB2, VAMP8, ESR1, PDLIM5, EP300, CTNNB1, HK2, DDX25, PARVA, RAB18, KCNQ1, CYP4F22, NDUFAF7, ARHGAP26, DEGS1, SDHA, RPGRIP1, PRKAR1A, CFTR, CLDN10, GAP43, GRHL1, ZFAND3, DOCK3, ANKLE1, ALPK1, MAGI3, DNAJA3, ARID3B, FERMT3, PDCD5, DERA, AGXT, OTUD3, CC2D2A, FOXO3, KCNA1, BPTF, NDUFV1, TM6SF1, DKKL1, ZFP69, ANKH, PAK2, GLIPR1, FTL, GLIPR1L2, YBX1, SP140, EFHC1, SLC45A1, CPEB4, PAK3, RAB33B, TMEM63C, TOX2, INF2, EEFSEC, POLD3, FCHSD2, FBRS, MAP1S, NKIRAS2, ERP29, SLC2A10, PDCD1LG2, NKAIN2, EGFR, MICOS10, TCF12, MTX1, TSFM, BBS1, CDYL, RBM3, CDK10, GATA3, TGFBR1, FZD2, CCDC40, DLD, ATP2A1, UQCRC2, APEH, VDAC2, NDUFS7, HMCN1, RNF213, ZBTB9, CEACAM3, MORF4L1, ATP2A2, TCN2
Column: 12859_2021_4007_MOESM1_ESM.xlsx-Sheet1-Unnamed_16
Caption: most widely studied tumor suppressor gene [36], and it is the host gene of m7G_ID_**1**  Additional file 1. Table S1: m7G-variant dataset

Genes (456): JPT2, ITGAM, MTTP, TEX9, UST, TP53, TGM6, RBM3, TMEM252, TUBA1C, BRD2, LSP1, DEPTOR, PNMT, GFM1, IL18RAP, DLL3, NOD2, CUL1, USP10, COL4A2, TSPAN14, DNAJA3, CCDC40, COL1A2, TGFBR1, GSN, SDHA, TNFRSF1B, PAK2, TNF, TG, SLC45A1, CNIH2, BMPR2, PTPN11, PRKAR1A, GRHL1, ATG16L1, NAA60, SMG7, CCM2, CABLES1, NAALAD2, ANKH, DRC1, DEGS1, C14orf132, SMARCA4, UTP14C, PFKL, PSMF1, LMNA, MLH1, PBX1, PEX3, LIMCH1, MPI, FER, PMS1, ZBED6, ANKS4B, GINS3, NEXN, MAGEB2, NPR2, PDLIM5, ANKLE1, MSH6, PCSK9, INF2, AGXT, GRIN2D, ANXA9, PAGE4, TMEM182, NDUFS8, TCAP, DKC1, PHACTR2, COG2, SLC3A1, PAK3, KIF4B, GABRB1, KCNQ1, GNAI3, KCTD2, RB1, RPL5, SLC6A18, RUNDC3B, FZD2, GPN1, PEX14, ABCG1, SRD5A3, PMPCB, TMEM63C, PPP2R1A, CNIH4, ZCCHC7, FTL, FBRS, GATA3, DSP, CASP7, PCGF3, TNFRSF11A, RBM20, GLIPR1L2, FKBP4, DSG2, BCKDHB, NSD1, EFHC1, ARHGAP31, PIKFYVE, PDE9A, ZIC2, EGFR, ERBB2, CAND2, SLCO2B1, PDCD1LG2, SDF2L1, TCEANC2, CRTC3, PIM3, ADM, NEURL1, CLSTN3, APEH, MAPK8IP3, ESR1, FERMT3, MAP4K4, CCDC117, SMAD4, ADK, PANX3, MAGI3, PDCD5, UQCRC2, CLCN1, GAP43, DOP1B, F10, ZBTB42, HAX1, PEX26, QSOX1, TSC2, TCEAL7, MAPK7, NOAZFP, CEPT1, TOX2, DERA, UNC5B, ABRAXAS2, MED12, RAB25, FOXO3, TPO, BTD, BPTF, ANO1, PDHX, PPP2R5B, STK11, MRPL48, HK2, DGKH, LAMTOR5, CFH, ACSS2, CACFD1, NKD1, SP140, RIPPLY2, KCNA1, CCL2, EIF3I, KIF1B, CYP4F22, DOCK3, MAPDA, RANBP1, PGPEP1, MAN1A2, SETD5, RNF213, DNM1, NAB2, TAOK2, NFKB1, ERCC5, CNTNAP1, ANK2, NDUFAF2, NCF4, ATP2A1, PASD1, ETV6, CIITA, TAFA5, GNAS, MTX1, MIB1, POLD3, EDN1, GRHL2, BUB1B, EFR3B, HSD17B12, DNAJC5, BLTP1, YPEL2, OCRL, RBM10, CCNG1, KBTBD11, L3MBTL2, GPC6, CDYL, LAMA2, FBRSL1, AFF1, KLHL29, CEACAM3, ABCC10, CDK1, LONP2, ZFAND3, EVC, LARP1B, FOXRED1, FNDC3B, TUFT1, SFT2D2, DISC1, CFTR, KIT, GPNMB, RAB18, CPNE9, BBS9, EPC2, VDAC2, IL18R1, DOP1A, RBM7, NDUFAF7, TMSB4X, PKD2, ATXN10, WDR36, SEMA3F, PADI4, SYNE2, TMEM164, RPGRIP1, NAA30, TNFRSF6B, BCAS4, LPL, SSTR4, EML1, DNAH9, HCCS, RNF187, PSTK, ATP1A2, SLC12A2, LAMTOR2, SLC2A10, RPS7, TNFAIP3, GCNT2, OSTC, BBS4, ATP2A2, CBR3, DNAH11, TCN2, TM6SF1, GLIPR1, MAGEB10, SCAF1, STAP1, SMAD3, LLGL2, EEFSEC, DHX38, CDK10, LPIN3, MIXL1, ZBTB9, KIAA1958, TPM1, TIMM21, CAV3, ERP29, CLCN5, NIPAL3, TYMS, ZC3H11A, GALT, CA2, KLF11, CTNS, NKAIN2, BCAP29, CHMP2B, LAP3, VEZT, DES, ARHGAP10, CHMP4C, EFHD1, APOM, ARID3B, SEC23B, LIMK1, ALPK1, CRX, WRNIP1, BRCC3, TCF12, NF2, PALLD, DLD, IYD, MIA3, BMPR1B, NDUFV1, CLIP4, SCEL, DKKL1, COL19A1, MORF4L1, GAB1, OTUD3, MARVELD3, ITPR3, FGFR3, RPS28, ANKRD13B, ABCF1, DLGAP2, EMX1, RAB33B, TEF, CC2D2A, MAPKAPK2, NKIRAS2, KMT5C, LMX1B, KRTAP4-7, SYCP2L, DDR1, CLDN10, FAM167B, SENP2, POGK, DNAAF1, EPHA3, HASPIN, NEK6, YBX1, KIF11, PLCE1, DNAAF5, STARD9, COG1, RGS1, CTU2, GPSM1, SOD1, CDC6, FCHSD2, NSUN3, ARHGAP26, ATP2C2, PARVA, SLC2A4RG, RAB3GAP1, PLCG2, PIK3CD, PPP1R15A, GRN, ABCC2, IGF2R, BTF3L4, ILF3, CATSPER3, VAMP8, UBE4B, EPN1, MTCL1, TARDBP, ZNF544, ZFP69, ORC6, MAP1S, GTF2IRD1, SH3GL2, PDE8B, PDGFRA, RBBP8, GID4, PLCG1, PPP1R9A, SF3B3, DNAJB11, SDCCAG8, UBAC2, RSPH4A, PRKCSH, IL23R, TPI1, NXPE3, PKN2, BLOC1S6, CACNB2, AGTRAP, CCNB3, CTNNB1, ZKSCAN1, SPATS2L, CPEB4, HMCN1, CHMP7, XRN2, ADRB2, B3GLCT, MOCOS, PET117, LDLR, EP300, ACTN2, RUFY4, DNAI2, DDX25, MGAT5, MTRR, MSH2, BSN, ADD1, TENT4A, QPCT, RABEP1, BLTP3A, HNRNPM, TTC8
Column: 12859_2021_4007_MOESM1_ESM.xlsx-Sheet1-Unnamed_17
Caption: most widely studied tumor suppressor gene [36], and it is the host gene of m7G_ID_**1**  Additional file 1. Table S1: m7G-variant dataset

Genes (96): TP53, DRC1, GRHL1, FTL, SMG7, EP300, CALM3, ITGAM, KLF11, NF2, IL23R, ANKRD13B, CDYL, LAMTOR5, PIEZO1, SEC23B, MTRFR, TCTN2, MSH2, GPNMB, ZFP69, TNF, BMPR1B, MTAP, SMAD3, BRCC3, FER, KCTD2, LMNA, TPO, DNAH11, PTPN11, SLC2A10, TPM1, CHMP2B, PLCG2, VEZT, CHMP4C, TNFAIP3, BRD2, HSD17B12, COL4A2, GATA3, POLD3, AGXT, BSN, ATG16L1, MSH6, TMEM252, SCEL, CUL1, TUFT1, IL18RAP, PCGF3, UBAC2, DNAAF1, LIMCH1, OTUD3, MPI, CCM2, BPTF, RAB25, EGFR, PIK3CA, MOCOS, MAGI3, GRIN2D, STK11, SDHA, MARVELD3, PMS2, NEK6, DNAI2, RBM3, MTX1, APOM, DKKL1, ERP29, KBTBD11, NEXN, MLH1, NFKB1, GPN1, DLL3, PASD1, IKBKG, CDK10, SLC6A18, QPCT, CFTR, BUB1B, FBXL8, SPATS2L, NAA60, SYCP2L, KIF1B
Column: 12859_2021_4007_MOESM8_ESM.xlsx-Sheet1-Unnamed_1
Caption: DOID. Additional file 3: Table S3 provides the information for m7G-disease association dataset with 76**8**  Additional file 8. Table S8: Predicted ovarian cancer related m7G sites and their host genes

Paper: PMC7992861
